Paper: PMC10549789
Gene lists read by software from the paper's tables and supplementary files (Rummagene). Names were converted to human gene symbols, whatever the organism studied; row order is not kept.

Column: table_s4_cytoscape_cluster_ddad125.xlsx-Proteins-Gene_Symbol
Caption: 31 proteins, 27 were classified by ‘Cytoscape’ as RNA-binding or/and associated with RNA processing (**Supplementary Material, Table S4**)  Click here for additional data file
Genes (26): ALYREF, CHTOP, EIF4E2, EIF4H, EWSR1, FUS, FXR2, HNRNPA1, HNRNPA2B1, HNRNPAB, HNRNPF, HNRNPH3, HNRNPK, HNRNPUL1, HNRNPUL2, KHDRBS1, KHDRBS3, NUDT21, PABPN1, PSPC1, RBM3, RBMX, SRSF1, SRSF5, TAF15, TRA2B
